Paper: PMC2787306
Gene lists read by software from the paper's tables and supplementary files (Rummagene). Names were converted to human gene symbols, whatever the organism studied; row order is not kept.

Column: mv-v15-2526.nxml--Loci
Caption: products were obtained from the Human Genome Database and the Marshfield Medical Center database. **Table 1**  Microsatellite marker alleles flanking known genes or loci for arRP in selected individuals of families RP21 and RP53Parent III-12ABCA4CRB1USH2ARPE65RP32SAGCERKLMERTKRP28RHOLRATCNGA1PDE6BRP29PROM1PDE6ATULP1RP25RP1RGRNRLRLBP1NR2E3CNGB1RP22PRCD
Genes (24): ABCA4, CERKL, CLCC1, CNGA1, CNGB1, CRB1, EYS, FAM161A, LRAT, MERTK, NR2E3, NRL, PDE6A, PDE6B, PRCD, PROM1, RGR, RHO, RLBP1, RP1, RPE65, SAG, TULP1, USH2A
